Paper: PMC10272139 (part 2 of 4)
Source: Rummagene, which extracts columns of genes from supplementary tables. Genes are given as human symbols even where the study used another organism, and not in the table's order.

Column: 41467_2023_39203_MOESM9_ESM.xlsx-ASD-related_and_risk-Unnamed_100
Caption: synaptosomal DEPs but not in total DEPs (Supplementary Fig. 12a-c; Supplementary Datasets 5 and **6**)  Supplementary Dataset 6
Genes (8): ABAT, APBA2, CTTNBP2, DHX29, EIF4G3, NDP, NSF, PTBP1

Column: 41467_2023_39203_MOESM9_ESM.xlsx-ASD-related_and_risk-Unnamed_101
Caption: synaptosomal DEPs but not in total DEPs (Supplementary Fig. 12a-c; Supplementary Datasets 5 and **6**)  Supplementary Dataset 6
Genes (8): ABCA10, ADAMTS1, CUL3, DLL1, FSCN1, NF1, PTK2B, TAGLN3

Column: 41467_2023_39203_MOESM9_ESM.xlsx-ASD-related_and_risk-Unnamed_102
Caption: synaptosomal DEPs but not in total DEPs (Supplementary Fig. 12a-c; Supplementary Datasets 5 and **6**)  Supplementary Dataset 6
Genes (8): ABCA13, ACTB, BBOX1, CUL7, DVL3, GALNT17, NFIX, PREPL

Column: 41467_2023_39203_MOESM9_ESM.xlsx-ASD-related_and_risk-Unnamed_103
Caption: synaptosomal DEPs but not in total DEPs (Supplementary Fig. 12a-c; Supplementary Datasets 5 and **6**)  Supplementary Dataset 6
Genes (8): ABCA7, ACSL5, BAZ2A, CYLC2, EPHB2, IDH3B, NHS, SLC25A12

Column: 41467_2023_39203_MOESM9_ESM.xlsx-ASD-related_and_risk-Unnamed_104
Caption: synaptosomal DEPs but not in total DEPs (Supplementary Fig. 12a-c; Supplementary Datasets 5 and **6**)  Supplementary Dataset 6
Genes (8): ACE, ATP2B2, CYBRD1, CYP11B1, FARP1, NIPA1, PEX14, PLXNA2

Column: 41467_2023_39203_MOESM9_ESM.xlsx-ASD-related_and_risk-Unnamed_105
Caption: synaptosomal DEPs but not in total DEPs (Supplementary Fig. 12a-c; Supplementary Datasets 5 and **6**)  Supplementary Dataset 6
Genes (8): ACHE, DAPP1, EPM2AIP1, GIGYF2, NIPBL, PTPRT, RAP1GAP, TNFRSF1A

Column: 41467_2023_39203_MOESM9_ESM.xlsx-ASD-related_and_risk-Unnamed_106
Caption: synaptosomal DEPs but not in total DEPs (Supplementary Fig. 12a-c; Supplementary Datasets 5 and **6**)  Supplementary Dataset 6
Genes (8): ADA, ANXA6, DDX3X, GTF3C1, H1-2, NLGN3, NOP53, TSPYL2

Column: 41467_2023_39203_MOESM9_ESM.xlsx-ASD-related_and_risk-Unnamed_107
Caption: synaptosomal DEPs but not in total DEPs (Supplementary Fig. 12a-c; Supplementary Datasets 5 and **6**)  Supplementary Dataset 6
Genes (8): ADARB1, DDX53, FNDC4, GOPC, MAP2, NLGN4X, SPRYD3, ZC3HAV1

Column: 41467_2023_39203_MOESM9_ESM.xlsx-ASD-related_and_risk-Unnamed_108
Caption: synaptosomal DEPs but not in total DEPs (Supplementary Fig. 12a-c; Supplementary Datasets 5 and **6**)  Supplementary Dataset 6
Genes (8): ADCY3, AMPH, CYP2E1, DEAF1, IGSF3, NRXN1, RAP1B, VAMP1

Column: 41467_2023_39203_MOESM9_ESM.xlsx-ASD-related_and_risk-Unnamed_109
Caption: synaptosomal DEPs but not in total DEPs (Supplementary Fig. 12a-c; Supplementary Datasets 5 and **6**)  Supplementary Dataset 6
Genes (8): ADK, DENR, GNB1, IGFBP6, ILF2, NRXN2, UQCRC1, YES1

Column: 41467_2023_39203_MOESM9_ESM.xlsx-ASD-related_and_risk-Unnamed_110
Caption: synaptosomal DEPs but not in total DEPs (Supplementary Fig. 12a-c; Supplementary Datasets 5 and **6**)  Supplementary Dataset 6
Genes (8): ACTR1B, BCL7B, CHRNA7, CIC, DHCR7, IQGAP2, ITGA6, NSD1

Column: 41467_2023_39203_MOESM9_ESM.xlsx-ASD-related_and_risk-Unnamed_111
Caption: synaptosomal DEPs but not in total DEPs (Supplementary Fig. 12a-c; Supplementary Datasets 5 and **6**)  Supplementary Dataset 6
Genes (8): CNKSR2, DIP2A, ELAVL4, L1CAM, MYL12A, NTF3, OGDHL, SLC4A4

Column: 41467_2023_39203_MOESM9_ESM.xlsx-ASD-related_and_risk-Unnamed_112
Caption: synaptosomal DEPs but not in total DEPs (Supplementary Fig. 12a-c; Supplementary Datasets 5 and **6**)  Supplementary Dataset 6
Genes (8): CNR1, DISC1, LIG3, LRFN2, MPP1, NTF4, SMARCA2, UBE2L6

Column: 41467_2023_39203_MOESM9_ESM.xlsx-ASD-related_and_risk-Unnamed_113
Caption: synaptosomal DEPs but not in total DEPs (Supplementary Fig. 12a-c; Supplementary Datasets 5 and **6**)  Supplementary Dataset 6
Genes (8): DDX3X, DLGAP2, DLGAP4, GALNT9, LGI3, LRP6, OCRL, SERPING1

Column: 41467_2023_39203_MOESM9_ESM.xlsx-ASD-related_and_risk-Unnamed_114
Caption: synaptosomal DEPs but not in total DEPs (Supplementary Fig. 12a-c; Supplementary Datasets 5 and **6**)  Supplementary Dataset 6
Genes (8): DHCR7, DLX2, ICE2, IGSF9B, OPHN1, OXR1, PODXL, SCG5

Column: 41467_2023_39203_MOESM9_ESM.xlsx-ASD-related_and_risk-Unnamed_115
Caption: synaptosomal DEPs but not in total DEPs (Supplementary Fig. 12a-c; Supplementary Datasets 5 and **6**)  Supplementary Dataset 6
Genes (8): AHI1, DLX6, DRD3, GSK3B, HYLS1, NFIA, NFKBIZ, OTX1

Column: 41467_2023_39203_MOESM9_ESM.xlsx-ASD-related_and_risk-Unnamed_116
Caption: synaptosomal DEPs but not in total DEPs (Supplementary Fig. 12a-c; Supplementary Datasets 5 and **6**)  Supplementary Dataset 6
Genes (8): DMD, ELP4, NFIB, OXTR, PLCD1, PPME1, SCAMP5, TRPM3

Column: 41467_2023_39203_MOESM9_ESM.xlsx-ASD-related_and_risk-Unnamed_117
Caption: synaptosomal DEPs but not in total DEPs (Supplementary Fig. 12a-c; Supplementary Datasets 5 and **6**)  Supplementary Dataset 6
Genes (8): ADORA3, DMPK, DOP1A, GNAI3, OSBPL8, PAFAH1B1, PNMA6A, STX1A

Column: 41467_2023_39203_MOESM9_ESM.xlsx-ASD-related_and_risk-Unnamed_118
Caption: synaptosomal DEPs but not in total DEPs (Supplementary Fig. 12a-c; Supplementary Datasets 5 and **6**)  Supplementary Dataset 6
Genes (8): ADRB2, C1orf162, DMXL2, ELAPOR1, HARS1, KAT6A, PAH, PPM1D

Column: 41467_2023_39203_MOESM9_ESM.xlsx-ASD-related_and_risk-Unnamed_119
Caption: synaptosomal DEPs but not in total DEPs (Supplementary Fig. 12a-c; Supplementary Datasets 5 and **6**)  Supplementary Dataset 6
Genes (8): AGAP1, CELSR2, DNER, ENO2, PCDH19, RHOC, RNF38, ULK2

Column: 41467_2023_39203_MOESM9_ESM.xlsx-ASD-related_and_risk-Unnamed_120
Caption: synaptosomal DEPs but not in total DEPs (Supplementary Fig. 12a-c; Supplementary Datasets 5 and **6**)  Supplementary Dataset 6
Genes (8): AGAP2, DIRAS1, DNMT3A, NRAS, PDS5B, PITX1, SKIDA1, SLC6A17

Column: 41467_2023_39203_MOESM9_ESM.xlsx-ASD-related_and_risk-Unnamed_121
Caption: synaptosomal DEPs but not in total DEPs (Supplementary Fig. 12a-c; Supplementary Datasets 5 and **6**)  Supplementary Dataset 6
Genes (8): ABCG4, AGMO, ATP1A1, DOCK1, FAT1, HEBP2, POGZ, SPAST

Column: 41467_2023_39203_MOESM9_ESM.xlsx-ASD-related_and_risk-Unnamed_122
Caption: synaptosomal DEPs but not in total DEPs (Supplementary Fig. 12a-c; Supplementary Datasets 5 and **6**)  Supplementary Dataset 6
Genes (8): AGO1, ANKRD34A, DPP10, NCOA1, PNMA3, POMGNT1, SUFU, TSPO

Column: 41467_2023_39203_MOESM9_ESM.xlsx-ASD-related_and_risk-Unnamed_123
Caption: synaptosomal DEPs but not in total DEPs (Supplementary Fig. 12a-c; Supplementary Datasets 5 and **6**)  Supplementary Dataset 6
Genes (8): AGTR2, CCDC25, DPP4, EPHB6, KIF3C, PLTP, PQBP1, TMEM39B

Column: 41467_2023_39203_MOESM9_ESM.xlsx-ASD-related_and_risk-Unnamed_124
Caption: synaptosomal DEPs but not in total DEPs (Supplementary Fig. 12a-c; Supplementary Datasets 5 and **6**)  Supplementary Dataset 6
Genes (8): AHDC1, AHI1, CD68, DPP6, MAST2, ME3, PRKX, RO60

Column: 41467_2023_39203_MOESM9_ESM.xlsx-ASD-related_and_risk-Unnamed_125
Caption: synaptosomal DEPs but not in total DEPs (Supplementary Fig. 12a-c; Supplementary Datasets 5 and **6**)  Supplementary Dataset 6
Genes (8): ABCB9, AKAP9, DPYD, FAT2, H2AC20, PTEN, SULT4A1, UPF3B

Column: 41467_2023_39203_MOESM9_ESM.xlsx-ASD-related_and_risk-Unnamed_126
Caption: synaptosomal DEPs but not in total DEPs (Supplementary Fig. 12a-c; Supplementary Datasets 5 and **6**)  Supplementary Dataset 6
Genes (7): ALOX5AP, ATP1B2, DRD3, HUWE1, PTPN11, SLC12A5, ZNF614

Column: 41467_2023_39203_MOESM9_ESM.xlsx-ASD-related_and_risk-Unnamed_127
Caption: synaptosomal DEPs but not in total DEPs (Supplementary Fig. 12a-c; Supplementary Datasets 5 and **6**)  Supplementary Dataset 6
Genes (7): AMBRA1, CAT, CDH22, DSCAM, GNAO1, RAB39B, ZWILCH

Column: 41467_2023_39203_MOESM9_ESM.xlsx-ASD-related_and_risk-Unnamed_128
Caption: synaptosomal DEPs but not in total DEPs (Supplementary Fig. 12a-c; Supplementary Datasets 5 and **6**)  Supplementary Dataset 6
Genes (7): ADD1, AUTS2, DST, MCL1, MUC5B, RAI1, SV2A

Column: 41467_2023_39203_MOESM9_ESM.xlsx-ASD-related_and_risk-Unnamed_129
Caption: synaptosomal DEPs but not in total DEPs (Supplementary Fig. 12a-c; Supplementary Datasets 5 and **6**)  Supplementary Dataset 6
Genes (7): BBS4, DUSP15, ETNK2, GNAS, KMT2C, RAPGEF4, TTC38

Column: 41467_2023_39203_MOESM9_ESM.xlsx-ASD-related_and_risk-Unnamed_130
Caption: synaptosomal DEPs but not in total DEPs (Supplementary Fig. 12a-c; Supplementary Datasets 5 and **6**)  Supplementary Dataset 6
Genes (7): BCL11A, DOCK9, DVL3, INTS11, MFRP, RAB29, RBFOX1

Column: 41467_2023_39203_MOESM9_ESM.xlsx-ASD-related_and_risk-Unnamed_131
Caption: synaptosomal DEPs but not in total DEPs (Supplementary Fig. 12a-c; Supplementary Datasets 5 and **6**)  Supplementary Dataset 6
Genes (7): BRAF, CAMK1G, DOCK3, DYDC1, FSTL1, MYO1E, RELN

Column: 41467_2023_39203_MOESM9_ESM.xlsx-ASD-related_and_risk-Unnamed_132
Caption: synaptosomal DEPs but not in total DEPs (Supplementary Fig. 12a-c; Supplementary Datasets 5 and **6**)  Supplementary Dataset 6
Genes (7): CIC, DYDC2, DZANK1, NR3C2, PRKCE, RIMS3, RNF114

Column: 41467_2023_39203_MOESM9_ESM.xlsx-ASD-related_and_risk-Unnamed_133
Caption: synaptosomal DEPs but not in total DEPs (Supplementary Fig. 12a-c; Supplementary Datasets 5 and **6**)  Supplementary Dataset 6
Genes (7): CEBPB, CNTNAP2, DYRK1A, GCN1, PTK7, RNF135, SERTAD4

Column: 41467_2023_39203_MOESM9_ESM.xlsx-ASD-related_and_risk-Unnamed_134
Caption: synaptosomal DEPs but not in total DEPs (Supplementary Fig. 12a-c; Supplementary Datasets 5 and **6**)  Supplementary Dataset 6
Genes (7): ACACB, CNTNAP2, CNTNAP4, EFR3A, RPE65, RPH3A, S100A10

Column: 41467_2023_39203_MOESM9_ESM.xlsx-ASD-related_and_risk-Unnamed_135
Caption: synaptosomal DEPs but not in total DEPs (Supplementary Fig. 12a-c; Supplementary Datasets 5 and **6**)  Supplementary Dataset 6
Genes (7): AMPD1, DDX24, DHPS, EHMT1, EPAS1, NAXD, RPGRIP1L

Column: 41467_2023_39203_MOESM9_ESM.xlsx-ASD-related_and_risk-Unnamed_136
Caption: synaptosomal DEPs but not in total DEPs (Supplementary Fig. 12a-c; Supplementary Datasets 5 and **6**)  Supplementary Dataset 6
Genes (7): AMT, ATP6V1E1, DNAH5, EIF3G, RPL10, STRN4, TYMP

Column: 41467_2023_39203_MOESM9_ESM.xlsx-ASD-related_and_risk-Unnamed_137
Caption: synaptosomal DEPs but not in total DEPs (Supplementary Fig. 12a-c; Supplementary Datasets 5 and **6**)  Supplementary Dataset 6
Genes (7): ANK2, CDK2AP2, EIF4E, ESRRG, FBH1, PITPNM2, RPS6KA3

Column: 41467_2023_39203_MOESM9_ESM.xlsx-ASD-related_and_risk-Unnamed_138
Caption: synaptosomal DEPs but not in total DEPs (Supplementary Fig. 12a-c; Supplementary Datasets 5 and **6**)  Supplementary Dataset 6
Genes (7): ANXA1, EDNRB, ELAVL2, GIMAP8, LMO7, RAPGEF4, SATB2

Column: 41467_2023_39203_MOESM9_ESM.xlsx-ASD-related_and_risk-Unnamed_139
Caption: synaptosomal DEPs but not in total DEPs (Supplementary Fig. 12a-c; Supplementary Datasets 5 and **6**)  Supplementary Dataset 6
Genes (7): APBA2, ELAVL3, IL10RB, INTS6, JPH4, MAPK8IP2, SBF1

Column: 41467_2023_39203_MOESM9_ESM.xlsx-ASD-related_and_risk-Unnamed_140
Caption: synaptosomal DEPs but not in total DEPs (Supplementary Fig. 12a-c; Supplementary Datasets 5 and **6**)  Supplementary Dataset 6
Genes (7): APBB1, CALR, ELP4, IRF2BPL, MYCBP2, SCN1A, SLC22A17

Column: 41467_2023_39203_MOESM9_ESM.xlsx-ASD-related_and_risk-Unnamed_141
Caption: synaptosomal DEPs but not in total DEPs (Supplementary Fig. 12a-c; Supplementary Datasets 5 and **6**)  Supplementary Dataset 6
Genes (7): APH1A, DPYSL2, EN2, LRFN2, RNF41, SCN2A, TP53BP2

Column: 41467_2023_39203_MOESM9_ESM.xlsx-ASD-related_and_risk-Unnamed_142
Caption: synaptosomal DEPs but not in total DEPs (Supplementary Fig. 12a-c; Supplementary Datasets 5 and **6**)  Supplementary Dataset 6
Genes (7): APP, EP300, HIVEP1, LRP2, MARK1, SEMA5A, STAT3

Column: 41467_2023_39203_MOESM9_ESM.xlsx-ASD-related_and_risk-Unnamed_143
Caption: synaptosomal DEPs but not in total DEPs (Supplementary Fig. 12a-c; Supplementary Datasets 5 and **6**)  Supplementary Dataset 6
Genes (7): AR, EP400, GSTP1, HSP90AB1, MDN1, SEZ6L2, VAMP2

Column: 41467_2023_39203_MOESM9_ESM.xlsx-ASD-related_and_risk-Unnamed_144
Caption: synaptosomal DEPs but not in total DEPs (Supplementary Fig. 12a-c; Supplementary Datasets 5 and **6**)  Supplementary Dataset 6
Genes (6): ARHGAP15, EPC2, FARSA, FBXL19, RAB3IL1, SGSH

Column: 41467_2023_39203_MOESM9_ESM.xlsx-ASD-related_and_risk-Unnamed_145
Caption: synaptosomal DEPs but not in total DEPs (Supplementary Fig. 12a-c; Supplementary Datasets 5 and **6**)  Supplementary Dataset 6
Genes (7): ARHGAP33, CNIH4, ERBIN, HCN2, MTUS1, OBI1, SHANK2

Column: 41467_2023_39203_MOESM9_ESM.xlsx-ASD-related_and_risk-Unnamed_146
Caption: synaptosomal DEPs but not in total DEPs (Supplementary Fig. 12a-c; Supplementary Datasets 5 and **6**)  Supplementary Dataset 6
Genes (7): ARHGAP5, ARVCF, ASAP3, ERG, NOTCH1, SHANK3, SLITRK5

Column: 41467_2023_39203_MOESM9_ESM.xlsx-ASD-related_and_risk-Unnamed_147
Caption: synaptosomal DEPs but not in total DEPs (Supplementary Fig. 12a-c; Supplementary Datasets 5 and **6**)  Supplementary Dataset 6
Genes (7): ARHGEF10, CLDN5, ERMN, KLHL22, NDEL1, NUAK1, SLC22A9

Column: 41467_2023_39203_MOESM9_ESM.xlsx-ASD-related_and_risk-Unnamed_148
Caption: synaptosomal DEPs but not in total DEPs (Supplementary Fig. 12a-c; Supplementary Datasets 5 and **6**)  Supplementary Dataset 6
Genes (7): ASPM, CABIN1, CABP1, ESR2, OR10Z1, PARP14, SLC25A12

Column: 41467_2023_39203_MOESM9_ESM.xlsx-ASD-related_and_risk-Unnamed_149
Caption: synaptosomal DEPs but not in total DEPs (Supplementary Fig. 12a-c; Supplementary Datasets 5 and **6**)  Supplementary Dataset 6
Genes (7): ATP6V0A1, CNTNAP5, ESRRB, MAPK1, PDCD1, SLC6A4, TIPARP

Column: 41467_2023_39203_MOESM9_ESM.xlsx-ASD-related_and_risk-Unnamed_150
Caption: synaptosomal DEPs but not in total DEPs (Supplementary Fig. 12a-c; Supplementary Datasets 5 and **6**)  Supplementary Dataset 6
Genes (6): CS, ETFB, EXOC6B, PNPLA7, RAB31, SLC6A8

Column: 41467_2023_39203_MOESM9_ESM.xlsx-ASD-related_and_risk-Unnamed_151
Caption: synaptosomal DEPs but not in total DEPs (Supplementary Fig. 12a-c; Supplementary Datasets 5 and **6**)  Supplementary Dataset 6
Genes (7): ASS1, EPHX1, EXT1, PPP2R5D, PPP6R2, RTL10, SLC9A6

Column: 41467_2023_39203_MOESM9_ESM.xlsx-ASD-related_and_risk-Unnamed_152
Caption: synaptosomal DEPs but not in total DEPs (Supplementary Fig. 12a-c; Supplementary Datasets 5 and **6**)  Supplementary Dataset 6
Genes (7): ATG7, CFLAR, FABP5, RANBP2, REEP1, SBF1, SLCO1C1

Column: 41467_2023_39203_MOESM9_ESM.xlsx-ASD-related_and_risk-Unnamed_153
Caption: synaptosomal DEPs but not in total DEPs (Supplementary Fig. 12a-c; Supplementary Datasets 5 and **6**)  Supplementary Dataset 6
Genes (7): AP1B1, ATP10A, BTG1, CIBAR2, RP1L1, ST8SIA2, TUBG1

Column: 41467_2023_39203_MOESM9_ESM.xlsx-ASD-related_and_risk-Unnamed_154
Caption: synaptosomal DEPs but not in total DEPs (Supplementary Fig. 12a-c; Supplementary Datasets 5 and **6**)  Supplementary Dataset 6
Genes (7): ATP2B2, CNTNAP1, FBN1, ITPKB, KMT5B, SCUBE2, SYNGR1

Column: 41467_2023_39203_MOESM9_ESM.xlsx-ASD-related_and_risk-Unnamed_155
Caption: synaptosomal DEPs but not in total DEPs (Supplementary Fig. 12a-c; Supplementary Datasets 5 and **6**)  Supplementary Dataset 6
Genes (7): ATP6V0A2, C12orf43, CACNA1I, COMT, FBXO33, STARD9, TBR1

Column: 41467_2023_39203_MOESM9_ESM.xlsx-ASD-related_and_risk-Unnamed_156
Caption: synaptosomal DEPs but not in total DEPs (Supplementary Fig. 12a-c; Supplementary Datasets 5 and **6**)  Supplementary Dataset 6
Genes (7): ATP8A1, FBXO40, SASH1, SNAP47, TBL1XR1, TBX1, TNRC6B

Column: 41467_2023_39203_MOESM9_ESM.xlsx-ASD-related_and_risk-Unnamed_157
Caption: synaptosomal DEPs but not in total DEPs (Supplementary Fig. 12a-c; Supplementary Datasets 5 and **6**)  Supplementary Dataset 6
Genes (7): APOE, ATRNL1, EP300, FEZF2, TECTA, TMEM169, TRIO

Column: 41467_2023_39203_MOESM9_ESM.xlsx-ASD-related_and_risk-Unnamed_158
Caption: synaptosomal DEPs but not in total DEPs (Supplementary Fig. 12a-c; Supplementary Datasets 5 and **6**)  Supplementary Dataset 6
Genes (7): AARSD1, AHNAK, ATXN7, FHIT, TERF2, TSC1, ZC3H7B

Column: 41467_2023_39203_MOESM9_ESM.xlsx-ASD-related_and_risk-Unnamed_159
Caption: synaptosomal DEPs but not in total DEPs (Supplementary Fig. 12a-c; Supplementary Datasets 5 and **6**)  Supplementary Dataset 6
Genes (7): ACO2, ASCC2, AVP, FMR1, PGBD5, TLK2, TSC2

Column: 41467_2023_39203_MOESM9_ESM.xlsx-ASD-related_and_risk-Unnamed_160
Caption: synaptosomal DEPs but not in total DEPs (Supplementary Fig. 12a-c; Supplementary Datasets 5 and **6**)  Supplementary Dataset 6
Genes (7): AVPR1B, FOXP1, PI4KA, RAB34, TRIM9, TSPAN4, TTN

Column: 41467_2023_39203_MOESM9_ESM.xlsx-ASD-related_and_risk-Unnamed_161
Caption: synaptosomal DEPs but not in total DEPs (Supplementary Fig. 12a-c; Supplementary Datasets 5 and **6**)  Supplementary Dataset 6
Genes (7): AZGP1, DICER1, FOXP2, RUNDC1, SELENON, TUBA1A, UNC80

Column: 41467_2023_39203_MOESM9_ESM.xlsx-ASD-related_and_risk-Unnamed_162
Caption: synaptosomal DEPs but not in total DEPs (Supplementary Fig. 12a-c; Supplementary Datasets 5 and **6**)  Supplementary Dataset 6
Genes (7): BAIAP2, BST2, FRK, PCNX1, RNMT, TUBGCP5, URB1

Column: 41467_2023_39203_MOESM9_ESM.xlsx-ASD-related_and_risk-Unnamed_163
Caption: synaptosomal DEPs but not in total DEPs (Supplementary Fig. 12a-c; Supplementary Datasets 5 and **6**)  Supplementary Dataset 6
Genes (7): AGT, BAZ2B, CHD8, GABRA4, GABRD, UBE3A, USP45

Column: 41467_2023_39203_MOESM9_ESM.xlsx-ASD-related_and_risk-Unnamed_164
Caption: synaptosomal DEPs but not in total DEPs (Supplementary Fig. 12a-c; Supplementary Datasets 5 and **6**)  Supplementary Dataset 6
Genes (7): BCL2, CDH18, GABRB3, SEC23A, UPF3B, ZFHX3, ZIC2

Column: 41467_2023_39203_MOESM9_ESM.xlsx-ASD-related_and_risk-Unnamed_165
Caption: synaptosomal DEPs but not in total DEPs (Supplementary Fig. 12a-c; Supplementary Datasets 5 and **6**)  Supplementary Dataset 6
Genes (7): ACOX2, BDNF, FAM89A, GALNT13, RTN2, TRPC4AP, UPP2

Column: 41467_2023_39203_MOESM9_ESM.xlsx-ASD-related_and_risk-Unnamed_166
Caption: synaptosomal DEPs but not in total DEPs (Supplementary Fig. 12a-c; Supplementary Datasets 5 and **6**)  Supplementary Dataset 6
Genes (7): ADAM33, ADNP, BIRC6, GALNT14, RPS19, UNC13A, VIP

Column: 41467_2023_39203_MOESM9_ESM.xlsx-ASD-related_and_risk-Unnamed_167
Caption: synaptosomal DEPs but not in total DEPs (Supplementary Fig. 12a-c; Supplementary Datasets 5 and **6**)  Supplementary Dataset 6
Genes (7): ADAMTS9, BRINP1, DIDO1, GAS2, IFI35, MAP1S, VPS13B

Column: 41467_2023_39203_MOESM9_ESM.xlsx-ASD-related_and_risk-Unnamed_168
Caption: synaptosomal DEPs but not in total DEPs (Supplementary Fig. 12a-c; Supplementary Datasets 5 and **6**)  Supplementary Dataset 6
Genes (7): ADCY9, C15orf62, CDH12, EEF1A2, GATM, VIM, YWHAE

Column: 41467_2023_39203_MOESM9_ESM.xlsx-ASD-related_and_risk-Unnamed_169
Caption: synaptosomal DEPs but not in total DEPs (Supplementary Fig. 12a-c; Supplementary Datasets 5 and **6**)  Supplementary Dataset 6
Genes (6): AFM, DIPK2A, GIGYF1, PKNOX2, RIN2, SNPH

Column: 41467_2023_39203_MOESM9_ESM.xlsx-ASD-related_and_risk-Unnamed_170
Caption: synaptosomal DEPs but not in total DEPs (Supplementary Fig. 12a-c; Supplementary Datasets 5 and **6**)  Supplementary Dataset 6
Genes (6): AMBP, BICDL1, FAM133A, GIGYF2, LPIN2, ROM1

Column: 41467_2023_39203_MOESM9_ESM.xlsx-ASD-related_and_risk-Unnamed_171
Caption: synaptosomal DEPs but not in total DEPs (Supplementary Fig. 12a-c; Supplementary Datasets 5 and **6**)  Supplementary Dataset 6
Genes (6): AMOTL1, C4B, GLIS1, KLC1, MIB1, MVP

Column: 41467_2023_39203_MOESM9_ESM.xlsx-ASD-related_and_risk-Unnamed_172
Caption: synaptosomal DEPs but not in total DEPs (Supplementary Fig. 12a-c; Supplementary Datasets 5 and **6**)  Supplementary Dataset 6
Genes (6): ANKFN1, CA6, GLO1, LNX1, TLN1, WDR13

Column: 41467_2023_39203_MOESM9_ESM.xlsx-ASD-related_and_risk-Unnamed_173
Caption: synaptosomal DEPs but not in total DEPs (Supplementary Fig. 12a-c; Supplementary Datasets 5 and **6**)  Supplementary Dataset 6
Genes (6): ANO5, CACNA1D, CDK16, GNB1L, PIEZO1, RAI1

Column: 41467_2023_39203_MOESM9_ESM.xlsx-ASD-related_and_risk-Unnamed_174
Caption: synaptosomal DEPs but not in total DEPs (Supplementary Fig. 12a-c; Supplementary Datasets 5 and **6**)  Supplementary Dataset 6
Genes (6): ANO9, ARHGEF7, CACNA1E, GPC6, GPR137B, LGALS8

Column: 41467_2023_39203_MOESM9_ESM.xlsx-ASD-related_and_risk-Unnamed_175
Caption: synaptosomal DEPs but not in total DEPs (Supplementary Fig. 12a-c; Supplementary Datasets 5 and **6**)  Supplementary Dataset 6
Genes (6): ARHGAP30, CACNA1F, GPHN, INTS5, NDRG4, NXT1

Column: 41467_2023_39203_MOESM9_ESM.xlsx-ASD-related_and_risk-Unnamed_176
Caption: synaptosomal DEPs but not in total DEPs (Supplementary Fig. 12a-c; Supplementary Datasets 5 and **6**)  Supplementary Dataset 6
Genes (6): ARHGAP5, CACNA1G, GPR37, NAPB, SDF2L1, SMPD3

Column: 41467_2023_39203_MOESM9_ESM.xlsx-ASD-related_and_risk-Unnamed_177
Caption: synaptosomal DEPs but not in total DEPs (Supplementary Fig. 12a-c; Supplementary Datasets 5 and **6**)  Supplementary Dataset 6
Genes (6): ALS2, ASAH2, CACNA1I, CHST3, GPR85, TSC2

Column: 41467_2023_39203_MOESM9_ESM.xlsx-ASD-related_and_risk-Unnamed_178
Caption: synaptosomal DEPs but not in total DEPs (Supplementary Fig. 12a-c; Supplementary Datasets 5 and **6**)  Supplementary Dataset 6
Genes (6): ATP10D, CACNA2D3, COL4A1, GPX1, HERC1, INPP5J

Column: 41467_2023_39203_MOESM9_ESM.xlsx-ASD-related_and_risk-Unnamed_179
Caption: synaptosomal DEPs but not in total DEPs (Supplementary Fig. 12a-c; Supplementary Datasets 5 and **6**)  Supplementary Dataset 6
Genes (6): B4GALNT1, CADM2, GRID2, SYNDIG1, TMBIM1, ZNF106

Column: 41467_2023_39203_MOESM9_ESM.xlsx-ASD-related_and_risk-Unnamed_180
Caption: synaptosomal DEPs but not in total DEPs (Supplementary Fig. 12a-c; Supplementary Datasets 5 and **6**)  Supplementary Dataset 6
Genes (6): ANKRD29, BNIP1, CAMK4, DMXL2, GRIK2, S100A8

Column: 41467_2023_39203_MOESM9_ESM.xlsx-ASD-related_and_risk-Unnamed_181
Caption: synaptosomal DEPs but not in total DEPs (Supplementary Fig. 12a-c; Supplementary Datasets 5 and **6**)  Supplementary Dataset 6
Genes (6): BRF2, CAPN12, GRIK5, RGS7, S100A16, UBR5

Column: 41467_2023_39203_MOESM9_ESM.xlsx-ASD-related_and_risk-Unnamed_182
Caption: synaptosomal DEPs but not in total DEPs (Supplementary Fig. 12a-c; Supplementary Datasets 5 and **6**)  Supplementary Dataset 6
Genes (6): BST2, CAPRIN1, ENTPD6, GRIN1, RPS2, TUBB4A

Column: 41467_2023_39203_MOESM9_ESM.xlsx-ASD-related_and_risk-Unnamed_183
Caption: synaptosomal DEPs but not in total DEPs (Supplementary Fig. 12a-c; Supplementary Datasets 5 and **6**)  Supplementary Dataset 6
Genes (6): BTBD9, CARD11, CARHSP1, CLIP3, DOT1L, GRIN2A

Column: 41467_2023_39203_MOESM9_ESM.xlsx-ASD-related_and_risk-Unnamed_184
Caption: synaptosomal DEPs but not in total DEPs (Supplementary Fig. 12a-c; Supplementary Datasets 5 and **6**)  Supplementary Dataset 6
Genes (6): BTN1A1, CD81, GOLM2, GRIN2B, PNKD, SLC17A7

Column: 41467_2023_39203_MOESM9_ESM.xlsx-ASD-related_and_risk-Unnamed_185
Caption: synaptosomal DEPs but not in total DEPs (Supplementary Fig. 12a-c; Supplementary Datasets 5 and **6**)  Supplementary Dataset 6
Genes (6): C10orf90, CBLN1, DDIT4, GRIP1, MYPOP, PPP6R1

Column: 41467_2023_39203_MOESM9_ESM.xlsx-ASD-related_and_risk-Unnamed_186
Caption: synaptosomal DEPs but not in total DEPs (Supplementary Fig. 12a-c; Supplementary Datasets 5 and **6**)  Supplementary Dataset 6
Genes (6): C11orf24, CCDC88C, CYP4F11, GRM7, LRRN4CL, PLD3

Column: 41467_2023_39203_MOESM9_ESM.xlsx-ASD-related_and_risk-Unnamed_187
Caption: synaptosomal DEPs but not in total DEPs (Supplementary Fig. 12a-c; Supplementary Datasets 5 and **6**)  Supplementary Dataset 6
Genes (6): BSCL2, CCDC91, CLIP3, GSTM1, METTL26, SLC39A1

Column: 41467_2023_39203_MOESM9_ESM.xlsx-ASD-related_and_risk-Unnamed_188
Caption: synaptosomal DEPs but not in total DEPs (Supplementary Fig. 12a-c; Supplementary Datasets 5 and **6**)  Supplementary Dataset 6
Genes (6): APLP1, CCT4, CFAP410, GTF2I, MAPK1, RPLP1

Column: 41467_2023_39203_MOESM9_ESM.xlsx-ASD-related_and_risk-Unnamed_189
Caption: synaptosomal DEPs but not in total DEPs (Supplementary Fig. 12a-c; Supplementary Datasets 5 and **6**)  Supplementary Dataset 6
Genes (6): CACNA2D3, CD276, GUCY1A2, HNRNPUL1, PANK4, TMEM179B

Column: 41467_2023_39203_MOESM9_ESM.xlsx-ASD-related_and_risk-Unnamed_190
Caption: synaptosomal DEPs but not in total DEPs (Supplementary Fig. 12a-c; Supplementary Datasets 5 and **6**)  Supplementary Dataset 6
Genes (6): AQP4, ATP1A3, CAPN8, CD44, CUL3, HCN1

Column: 41467_2023_39203_MOESM9_ESM.xlsx-ASD-related_and_risk-Unnamed_191
Caption: synaptosomal DEPs but not in total DEPs (Supplementary Fig. 12a-c; Supplementary Datasets 5 and **6**)  Supplementary Dataset 6
Genes (6): CC2D1A, CD99L2, HDAC4, PISD, PTPRS, RPS27

Column: 41467_2023_39203_MOESM9_ESM.xlsx-ASD-related_and_risk-Unnamed_192
Caption: synaptosomal DEPs but not in total DEPs (Supplementary Fig. 12a-c; Supplementary Datasets 5 and **6**)  Supplementary Dataset 6
Genes (6): CCDC171, CDC42BPB, DHDDS, HECW2, PPP2R1A, SLC39A12

Column: 41467_2023_39203_MOESM9_ESM.xlsx-ASD-related_and_risk-Unnamed_193
Caption: synaptosomal DEPs but not in total DEPs (Supplementary Fig. 12a-c; Supplementary Datasets 5 and **6**)  Supplementary Dataset 6
Genes (6): CCDC66, CDH10, DEPDC5, HEPACAM, RDH10, TNPO2

Column: 41467_2023_39203_MOESM9_ESM.xlsx-ASD-related_and_risk-Unnamed_194
Caption: synaptosomal DEPs but not in total DEPs (Supplementary Fig. 12a-c; Supplementary Datasets 5 and **6**)  Supplementary Dataset 6
Genes (6): ACOX2, CCDC87, CDH22, DOC2A, HERC2, MAST1

Column: 41467_2023_39203_MOESM9_ESM.xlsx-ASD-related_and_risk-Unnamed_195
Caption: synaptosomal DEPs but not in total DEPs (Supplementary Fig. 12a-c; Supplementary Datasets 5 and **6**)  Supplementary Dataset 6
Genes (6): CCPG1, CDH8, CRTC1, HLA-A, IDH1, TMEM59L

Column: 41467_2023_39203_MOESM9_ESM.xlsx-ASD-related_and_risk-Unnamed_196
Caption: synaptosomal DEPs but not in total DEPs (Supplementary Fig. 12a-c; Supplementary Datasets 5 and **6**)  Supplementary Dataset 6
Genes (6): ACRV1, CDAN1, CDH9, FKBP8, HLA-B, YAP1

Column: 41467_2023_39203_MOESM9_ESM.xlsx-ASD-related_and_risk-Unnamed_197
Caption: synaptosomal DEPs but not in total DEPs (Supplementary Fig. 12a-c; Supplementary Datasets 5 and **6**)  Supplementary Dataset 6
Genes (6): ADORA2B, CDC23, CECR2, GRIK5, HMGN1, SLITRK3

Column: 41467_2023_39203_MOESM9_ESM.xlsx-ASD-related_and_risk-Unnamed_198
Caption: synaptosomal DEPs but not in total DEPs (Supplementary Fig. 12a-c; Supplementary Datasets 5 and **6**)  Supplementary Dataset 6
Genes (6): CELF6, CMPK2, FAM107A, HOMER1, NKRF, SIPA1L3

Column: 41467_2023_39203_MOESM9_ESM.xlsx-ASD-related_and_risk-Unnamed_199
Caption: synaptosomal DEPs but not in total DEPs (Supplementary Fig. 12a-c; Supplementary Datasets 5 and **6**)  Supplementary Dataset 6
Genes (6): AP2S1, CEP135, COL25A1, HOXA1, OGDH, SHC1

Column: 41467_2023_39203_MOESM9_ESM.xlsx-ASD-related_and_risk-Unnamed_200
Caption: synaptosomal DEPs but not in total DEPs (Supplementary Fig. 12a-c; Supplementary Datasets 5 and **6**)  Supplementary Dataset 6
Genes (6): ADAP1, CEP41, COL5A3, HRAS, PSAT1, SAE1

Column: 41467_2023_39203_MOESM9_ESM.xlsx-ASD-related_and_risk-Unnamed_201
Caption: synaptosomal DEPs but not in total DEPs (Supplementary Fig. 12a-c; Supplementary Datasets 5 and **6**)  Supplementary Dataset 6
Genes (6): CAV1, CGNL1, CHN2, COL6A6, HS3ST5, RAB9B

Column: 41467_2023_39203_MOESM9_ESM.xlsx-ASD-related_and_risk-Unnamed_202
Caption: synaptosomal DEPs but not in total DEPs (Supplementary Fig. 12a-c; Supplementary Datasets 5 and **6**)  Supplementary Dataset 6
Genes (6): CACNB1, CHD5, COBL, CPD, HSD11B1, MAPRE1

Column: 41467_2023_39203_MOESM9_ESM.xlsx-ASD-related_and_risk-Unnamed_203
Caption: synaptosomal DEPs but not in total DEPs (Supplementary Fig. 12a-c; Supplementary Datasets 5 and **6**)  Supplementary Dataset 6
Genes (6): ATP6V0E1, B4GALT6, CHMP1A, CSMD2, DNM1, HTR1B
